Paper: PMC7116321 (part 1 of 3)
Gene lists read by software from the paper's tables and supplementary files (Rummagene). Names were converted to human gene symbols, whatever the organism studied; row order is not kept.

Column: EMS85984-supplement-Supplementary_Table_2.xlsx-Supplementary_Table_2-Unnamed_12
Caption: (see Extended Data Fig. 1g), but not in the remaining down-regulated genes (Fig. 1c, **Supplementary Table 2**)
Genes (239): NFE2L3, NBPF12, IGSF8, RCC1, MRGBP, PHKB, SEC13, EHBP1, SAXO5, PAOX, ARL17A, COPS4, SEC14L1, TRIP4, CALM2, PDE3A, SRSF8, NCOA7, ZFHX3, MLLT10, ZNG1F, DESI1, RUNX1, H4C3, H4C15, STAP2, H4C4, APRT, TOB2, CACNA1C, H2BC5, MRPL38, LPCAT1, H3C2, B3GALT4, SENP5, IER3, CUL2, ZNF784, ZDHHC20, ANKRD30BL, H3C14, HFM1, NBPF11, PERM1, LMNB1, H3C4, USP17L2, CUBN, PIM1, PID1, ZNF207, C1QTNF8, SLC2A14, TMEM107, MAN1A1, FGFR4, H4C5, SNED1, ZNF497, H2BC12, PSMF1, TYMS, CCDC107, NT5C, SORCS2, GARNL3, TSLIG3B, SUMF2, BAHCC1, ART1, INTS4, TNFRSF12A, LIG1, DLG2, LTA4H, RCOR3, NMT1, TRIM41, LPA, MTF2, CDC42EP1, H2BC17, ARHGEF5, CTNNAL1, CFAP410, CTC1, RPL13A, H2AC13, GTF2H2C, PRMT5, ABRAXAS2, GRK1, OVOL2, RBBP6, STMN3, LRRC24, H2AC14, WNT10A, CENPP, H2BC18, P2RY11, SRSF2, UBE2E3, KIFC2, ANKRD11, H4C14, H4C2, CCDC97, LGMN, STK17A, VMP1, PLXNB2, TOMM7, PSIP1, GRTP1, ATRAID, EYA4, KMT2A, SLC33A2, DEAF1, H2AC6, SYTL3, ADAM17, SNPH, TOP3B, UNC45B, SLCO5A1, AURKAIP1, MAPK6, SYPL1, UBP1, PTMA, PMF1, ID1, CHLSN, FOXK2, EEF1A1, HSD11B2, CNNM4, ADPRHL1, SERTAD3, DIAPH1, MYC, H4C12, NBPF15, SBNO2, KIAA0930, H3C1, RAD51AP2, MATR3, RAB22A, H1-4, PPEF2, UBC, MYT1L, ARHGEF18, MAN2C1, EFCAB11, MAT2A, ATF4, RPL13, ZNF335, ZNF28, NDUFB10, RYR2, CDH1, VPS41, LYNX1, H2AC18, PTH2R, H2AC21, TEX2, H2AC19, MAP1B, H1-2, IRS1, SF3A3, H4C11, HCFC1R1, EEF1D, H3C13, PDP1, IRF1, DNAJB12, H3C10, NMT2, GTF2H2, PLA2G6, ZC3H10, NDUFC2, VAV3, ZCCHC4, CTBP2, MED13, CTNNA1, COX19, NOTCH2, COL18A1, ACP4, CCNL1, NDUFAF6, PUF60, CROCC, NOXO1, LMF1, CCDC85B, GRID2IP, DPY19L4, SNX16, ZER1, CPNE7, CDC27, BRD2, SLC39A11, SNRPD3, H2AC12, H3C15, ARHGDIA, GP6, HSPA8, DRG1, FBXL15, ZNF276, NBPF9, BRSK2, TBC1D3, ABCA13, FABP6, IER5L, H3C12, TRIM13, VPS28, NETO1, H2BC21, ATR, MYO1D, SMYD3, FAM90A18

Column: EMS85984-supplement-Supplementary_Table_6.xlsx-Annotated_diff_Ca_Pol2_36h_vs_s-Unnamed_8
Caption: f and to the decrease of RNAPII occupancy specifically on RDH genes (Fig. 5g, **Supplementary Table 6**)
Genes (357): POLR2H, UBE2S, RCCD1, RDM1, MNX1, ZNF367, MSH6, TICRR, ORC6, DBF4, H3C14, CDC25C, GRK6, PIMREG, KPNA2, NTSR1, NEIL3, EMC9, SDC1, THAP10, UBE2T, TRIB3, POLE, CYB5B, H1-0, CENPM, CCNB2, H2BC11, H2BC15, CDCA2, HSD17B6, LZTS1, PAXX, CEP55, MRPS22, EME1, RNF167, MRGBP, SLC33A2, TFDP1, H3C12, ELOVL1, DDIT4, NMU, LRRC41, GAPDH, MCM7, APRT, H2BC5, ESCO2, HSPA8, FANCC, FBXO5, DDX11, GNG13, STIL, SPATS2, RARA, KNSTRN, H2BC18, H2AC6, H2AC11, OR51B5, CHPF, NTAQ1, TTF2, ARHGEF39, NOVA2, RGS3, TRAIP, TMEM201, DEK, ASF1B, H4C8, AIF1L, P3H3, MGRN1, SMC3, HNRNPL, PAQR4, CDKN3, TMPO, SMC4, IRAG1, BCL2L12, FANCE, MYBL2, NEURL1B, H4C5, MCM2, WDHD1, CSNK2B, H2AC7, C20orf144, PHGDH, MXD3, CSPG4, H4C14, PCNA, FGF9, PLK4, WDR62, KIF23, NCAPG, MCM10, ANKRD13D, CDCA7, TMEM97, H2BC7, FOXD2, SLC27A3, KIF20A, HMMR, PIF1, H2AC17, H1-2, SMIM3, XRCC2, CENPU, ANLN, CCNA2, DHFR, CCNB1, CEP78, GINS1, GMNN, H1-4, GUSB, LYPD5, NCAPG2, CDCA5, BRIP1, PSRC1, RAD54L, MAD2L1, CDC23, DUT, BARD1, FADS1, KIF18B, H3C10, TUBB, CENPH, WDR76, SCG5, PTMA, H2AC13, NCAPH, GEN1, EEF1D, MEIOSIN, CUEDC2, JADE1, PRR7, SHCBP1, DPYSL2, H2BC17, NT5DC2, TPX2, PSMA1, TMEM245, EMP2, PRRT4, H4C2, H2AC4, CDCA8, TNFRSF13C, RTKN2, CCNE2, INO80E, DZIP1L, CDC25A, TROAP, MND1, H3C13, PPP4R4, MMD, CHEK1, PBK, NPM1, ATP2C2, CKAP2, RGMA, GCAT, SAC3D1, HMGB2, CSKMT, FANCI, H4C11, STMN1, DLGAP5, P2RX2, LRRC45, RAD54B, CASP8AP2, TACC3, MUC22, DNA2, ASH2L, MYO19, CDC45, NDUFAF6, TK1, KIF15, S100PBP, KCNN3, JPH1, HJURP, KAZALD1, BLM, LIG1, PRIMA1, TMEM52, DNAJB14, H2BC13, CENPI, MROH2A, AURKB, BEND3, EXO1, BUB1B, FGF19, NEMP1, VRK1, BRICD5, DLGAP1, ACTL6A, ZNF638, GRTP1, RNASEH2A, H2AC14, CDK1, TACC1, FANCA, DNAJB12, IL17RB, H4C1, SKA3, DOK1, PTOV1, SYNGR2, SLC22A31, PCLAF, ASPM, MMS22L, MYH15, SGK1, E2F2, ABHD11, MTFR1L, ESPL1, SRM, NUDT8, H3C1, MELK, WRAP73, RAB8A, CDCA3, TBX18, AUNIP, CHTF18, RSPH14, E2F8, DDIAS, H4C15, KNL1, RUFY1, NCAPD2, MCM8, IQSEC1, UNG, CENPA, EMILIN1, HASPIN, TEDC2, PHF19, E2F3, KIF7, P4HB, TNS4, CDKN2D, ZMYND19, H4C3, BRCA2, MPP7, HMG20B, H2AC21, BIRC5, HAT1, H2BC12, CIP2A, LYPD6, H4C4, HMGB1, UHRF1, TRMU, PTTG1, OR52D1, ASPSCR1, IPO5, KIF11, SLC29A1, KIF2C, TOP2A, SSR1, CLIC3, TIAL1, RPL29, SLC19A1, KIFC1, HAPLN1, MCM3, H2BC14, INAVA, H2BC21, CLSPN, SAPCD2, NEK2, CALR, USP1, METTL2A, ONECUT3, ANTKMT, BUB1, PKMYT1, HNRNPAB, FANCG, SMG9, BCL2L2, GLI2, MYBL1, H4C12, BRCA1, SLC16A3, CACNA1A, NT5M, H3C4, C3orf80, UBE2C, HMBS, SPRY4, RMDN3, GINS2, TEDC1, C21orf58, CDC20, STC2, PLK1, IRX4, KIF4A, RRM2, H2BC4, SPC24, CDC7, POLQ, LMNB1, MKI67

Column: EMS85984-supplement-Supplementary_Table_6.xlsx-Annotated_diff_Ca_Pol2_36h_vs_s-Unnamed_9
Caption: f and to the decrease of RNAPII occupancy specifically on RDH genes (Fig. 5g, **Supplementary Table 6**)
Genes (357): KIF20A, ZNF638, DNAJB12, RARA, TRIB3, CDCA8, KPNA2, BRCA2, C20orf144, RGMA, CDC25C, UBE2S, NT5DC2, CDCA2, TOP2A, TMEM201, SPC24, GMNN, PHF19, MMD, H1-2, HMGB2, PRR7, CSPG4, KNSTRN, PAXX, PPP4R4, ACTL6A, EMILIN1, AURKB, IL17RB, CDC7, TRAIP, TMPO, SLC27A3, CDC23, JADE1, HMBS, H3C12, DEK, H2BC5, MRGBP, HMG20B, ARHGAP11B, PRRT4, CDKN3, H2BC14, KIF2C, SHCBP1, CENPH, SMG9, BARD1, TFDP1, H3C2, LZTS1, INAVA, BEND3, IQSEC1, NTAQ1, TACC3, E2F2, MRPS22, GLI2, TIAL1, NCAPD2, RNF167, ESCO2, H4C4, DUT, LYPD5, HMMR, RCCD1, UHRF1, KCNN3, ABHD11, ASF1B, DDIT4, KAZALD1, SMC3, FANCI, H4C12, NCAPH, SMC4, NCAPG, KIF23, HNRNPL, KIFC1, CLSPN, SYNGR2, GRK6, DPYSL2, H4C14, MEIOSIN, NEK2, MCM8, NT5M, FOXD2, OR52D1, CDCA3, TPX2, H2AC7, CASP8AP2, TBX18, PCNA, FBXO5, VRK1, FANCA, XRCC2, EMC9, ASPSCR1, GEN1, AUNIP, CDC25A, SSR1, CIP2A, S100PBP, PAQR4, RGS3, UNG, SLC16A3, E2F3, ANLN, CKAP2, KIF4A, SCG5, NPM1, SLC22A31, MND1, MYBL2, LMNB1, BUB1, METTL2A, NCAPG2, CHEK1, GINS1, HMGB1, H2AC14, KIF7, TUBB, DZIP1L, FANCE, H3C10, EME1, DNAJB14, H2AC4, LRRC41, NEIL3, PKMYT1, PHGDH, ELOVL1, SPRY4, BLM, NDUFAF6, RDM1, FGF9, SKA3, SLC29A1, MROH2A, EEF1D, DHFR, H1-4, H2BC21, BCL2L12, CENPA, GRTP1, H3C13, P3H3, EMP2, POLR2H, BIRC5, H2AC13, TTF2, USP1, MCM10, CDC20, DDX11, H2BC15, HASPIN, H1-0, IRX4, DBF4, MXD3, RAD54B, STMN1, ASH2L, WDHD1, TNFRSF13C, CHTF18, UBE2T, CCNE2, ASPM, H2AC11, PLK1, CDK1, BRIP1, MYH15, ONECUT3, TROAP, C3orf80, TK1, P2RX2, POLQ, TEDC2, PIF1, H2BC11, POLE, PTMA, MYBL1, ANKRD13D, BCL2L2, NOVA2, HSD17B6, ANTKMT, KNL1, LYPD6, TMEM245, IRAG1, SPATS2, DOK1, BRICD5, PIMREG, STIL, CYB5B, FGF19, WDR76, HAT1, H4C8, CACNA1A, PSMA1, STC2, MGRN1, TMEM52, JPH1, PRIMA1, H3C14, MKI67, MTFR1L, CDKN2D, LRRC45, INO80E, H3C1, NMU, FANCG, C21orf58, AIF1L, RTKN2, MMS22L, MCM7, CDC45, ZMYND19, TRMU, H2BC12, H4C2, SRM, NTSR1, SAC3D1, GNG13, H2AC21, SMIM3, CENPM, H4C11, TACC1, CENPU, BUB1B, KIF18B, RPL29, KIF15, SDC1, EXO1, H3C4, DLGAP5, MUC22, E2F8, PBK, DNA2, HJURP, ARHGEF39, APRT, ORC6, H4C1, CDCA7, ATP2C2, SLC33A2, ZNF367, H4C5, FANCC, TMEM97, KIF11, GUSB, CENPI, RMDN3, H4C15, FADS1, HSPA8, CSNK2B, DLGAP1, NEMP1, PTTG1, CCNB1, MSH6, H2BC17, NEURL1B, TEDC1, CHPF, THAP10, IPO5, ESPL1, RAD54L, H2AC6, CEP78, MPP7, RRM2, PTOV1, PLK4, GINS2, MNX1, CCNA2, CALR, HNRNPAB, H2BC18, TICRR, SAPCD2, UBE2C, MAD2L1, HAPLN1, RNASEH2A, H2AC19, GAPDH, CSKMT, CUEDC2, CLIC3, SGK1, DDIAS, MCM3, MELK, LIG1, MYO19, RUFY1, WRAP73, BRCA1, H2BC13, WDR62, TNS4, NUDT8, PSRC1, P4HB, SLC19A1, CEP55, RSPH14, H2AC17, GCAT, CDCA5, CCNB2, PCLAF, RAB8A, H4C3, MCM2

Column: EMS85984-supplement-Supplementary_Table_9.xlsx-Sheet1-Supplementary_Table_9_siRNAs_used_in_this_study
Caption: The list of siRNAs used in this study is specified in **Supplementary Table 9**
Genes (6): CASP8AP2, SLBP, CCNL2, CDK12, SRRT, CCNL1

Column: EMS85984-supplement-Supplementary_Table_1.xlsx-Supplementary_Table_1-Unnamed_6
Caption: CDK11 siRNA. CDK11 depletion resulted in down-regulation of 1131 genes (log2FoldChange<-1, p-adj<0.01) (Fig. 1a, **Supplementary Table 1**)
Genes (1640): ICA1, H3C10, THBS3, ABI3BP, ATP6V0A2, ITGB3BP, CCNF, CDCA3, PAPLN, PLPPR4, PC, BRMS1L, ZFHX2, TSC22D3, ELMOD1, GPR158, SLC38A12, TUBA1C, ATOSA, SORBS1, SERPINB9, PRR11, LOXL4, LOXL3, ZNF395, RPA3, H2AC4, TERF2, MCMBP, SETMAR, XRCC3, CAPN8, CDC25C, SH3PXD2A, RBBP9, KSR2, B4GALT2, KIF15, SNRNP25, BUB1B, CCDC191, SLC1A3, ENO2, TMC5, DACT3, COL12A1, SLC35F2, KCNS3, PDCD4, SOX18, PDK3, E2F1, PEX6, IL18R1, POLE, LPXN, SLC12A2, TRIM2, BHLHE41, ARHGEF40, IFI44, DYSF, VGF, DUSP16, DCDC1, KLHL23, RAB5A, MCM2, IMPG2, FAM241A, PXDN, TSEN15, SPEF2, CMC2, DBF4, ATXN1, KPNA3, RUMY1, NFYB, YPEL5, SPTB, DNAI7, RNASEH2A, FTH1, GRAMD1B, SLC25A48, NME5, NR4A1, CDA, LHX2, ITPKA, KMT5B, FASN, PSD3, ECHDC2, CELSR2, NDRG4, POLD1, SCN9A, CDCA2, MINAR1, H4C1, ZNF596, SSBP2, MBOAT2, KIF26B, F12, CENPM, IKZF5, HMMR, ZNF160, KIAA1217, SLF2, CLGN, FOXP2, ANXA1, FOXO6, TFCP2L1, GPR137C, DNAAF11, SERTAD3, SLC44A5, PDP2, SYCP2L, TERT, AHNAK2, E2F2, CLTA, BTBD8, ALPK2, KNSTRN, RFLNB, SLC43A3, WDR76, NUDT19, FAM32A, AUNIP, TNIP1, ST14, CENPF, SYT12, CGNL1, CDC25A, DGKG, MINPP1, FAM149B1, EIF4EBP2, BARD1, FBXL20, EMP2, CDV3, TMOD2, SNX29, NME7, BBOF1, IL22RA1, THSD7A, HYAL1, FZD4, H2AC15, ASPHD2, PRKAR2B, PMEL, GPR87, TOP2A, RASGRP2, MUC4, STON1, NR2F2, SKP2, JADE1, SLCO6A1, MCM8, CRHR1, DEPDC1, CEP131, SMAD6, SP140L, PRPS2, COL13A1, PLK1, ZNF497, REEP4, TMEM234, MOB3B, SACK1D, EFNA5, LANCL3, FHIT, MAP2, CYP4F3, RFC3, CPD, SUV39H2, PGM2, GPR156, MCF2L2, REXO5, IFFO2, MOK, WNT9A, AQP3, CBX2, RFC5, AMDHD1, SCN2A, RASGRF1, FHDC1, HMCN2, GAS6, STAT4, TMEM64, TOE1, BCKDHA, PGRMC1, UNC5CL, BCAP31, FRMPD1, ZSWIM4, H2AC12, OSBPL6, KLRD1, USB1, SERPINF2, NEDD1, ADIPOR1, PLCE1, LYPD6, GPRC5B, TEDC1, BMPER, TOMM5, ZNF365, FSD1, PIF1, EGF, H3C14, BRCA2, MSH6, PAQR3, CFLAR, TTK, METTL27, TONSL, PEG10, RGS14, TMEM121, CHST6, SLCO3A1, TRIM47, ORC1, ADGRB2, CENPA, ZWINT, CCR6, PPARGC1B, SH3BP1, FZD1, PPP1R3E, IQGAP3, KRT23, STEAP1, FRK, PDE1C, CMTM4, EBI3, CNTNAP2, EFCAB11, THBS1, MRPS26, NTRK1, RETREG1, FRMPD3, SHCBP1, TMEM45A, KDM4D, RAB15, NPTN, RAD51, MSX2, EEF2KMT, NEK2, EFCAB10, CLEC4A, TAS2R13, TTC28, APOL2, LVRN, CPLX1, NKX3-1, GPRIN3, RFC1, NXPE3, SAMD9, AASS, SLC25A35, GLI2, CLCN5, TCTA, TUBB, NIP7, GRB7, HASPIN, TCP11L2, COL4A6, TMEM158, ZNF219, LRRC58, PAPOLB, LGALS9, TP53I3, IFNAR2, NDRG2, NSD2, SHISA8, STRA6, ERVMER34-1, PLXND1, TSN, TEX14, SLC22A13, ECT2, IFT140, CCSAP, B3GNT2, POLE3, EPHB3, ERCC6L, H3C4, KIF14, ADAMTS14, WDR19, DUSP9, SLC4A7, GFPT2, CRBN, CLIC3, ATF7IP2, PPIH, ATG12, STXBP6, POLA2, PDGFRL, FAM124A, CSRP2, LMLN, STARD5, CLPTM1L, ZNF440, KIF26A, NTAQ1, WDR62, SYBU, TNFRSF13C, HJURP, FNBP1, NUDT15, GFOD1, SOX7, GRAMD4, H3C13, SLC44A1, ITGB8, P2RY1, SESN1, CD36, SPATA12, BRIP1, DCAF6, RPS27, NAT14, ARID4A, LRAT, KIF5A, SET, ITGA2, ANO1, NMNAT3, MXD1, PHLPP1, ACAT2, FEN1, KCNMB4, CDCA7, TP53INP2, MSI1, FGFR2, NOXRED1, WBP1L, SCG5, ANLN, SLC2A4, GNB1L, LRRC66, PBXIP1, COL4A5, DLG5, BCO2, PRRT1, CD68, ANKLE1, FGF19, HYLS1, PIGX, PGPEP1, MYLK, MYT1, HOXA13, NRP1, MLPH, NR1D1, VWA5A, TPRG1, ARHGEF39, LZTS1, FBLN7, MAT1A, RDH12, SPOCK2, KCNK3, H2BC12, MRPL13, LAMB3, DTNA, HEATR5B, SLC26A7, MUC16, CDT1, CHMP3, TMOD1, TEAD4, RASSF4, ANKRD62, HEBP1, AIF1L, OBSL1, RB1CC1, UGGT1, DNA2, MMS22L, COQ10A, IL17RB, CCDC138, C21orf58, GSTM2, GULP1, PTPRU, MAD2L1, ATAD2, PPL, MFSD2A, VRK1, GMPS, OXCT1, TNFRSF19, HBE1, CBY1, CIP2A, FAM111B, CD163L1, HSPA12A, TIPIN, CAMK2B, GRIN2C, H2AC21, TECTA, FER1L6, SARDH, PTDSS1, GDPD2, SLC26A6, HMGB3, CYBB, PRSS53, MYLK2, NEB, H2AC19, NR3C1, ESPL1, IGSF1, ELAPOR1, KDM6B, FUT4, LYPD3, SLBP, EGFR, SPAG1, TYMS, SLC2A9, TCF19, ALDH3B1, ATG14, GYS2, KLHL15, SLC4A8, TMBIM4, MYO1E, CHRNA5, TUBG1, GAS2L3, SMC4, TIFA, SLC22A1, ITPRIPL1, MBD5, GINS2, VEZT, FOXP1, HPCAL4, EEIG1, PAG1, ABCA12, MAP3K6, HNRNPAB, DZIP1L, NCAPH, BBS12, B4GAT1, PLCB1, CAVIN1, TBC1D9, B3GALNT1, CENPQ, CAPN5, FHL1, USP40, ZNF519, GATA2, HNRNPF, DMBX1, UGT8, S100A6, KIAA0319, ISOC1, MTHFR, CCDC120, NAV2, MYBL1, PHF10, VAMP1, C2, H3C15, PTGFRN, POLR3K, ZNF419, C11orf86, SUMF1, KHNYN, KCND1, ABCC3, DLGAP5, RRM2, DDX11, TST, NEXN, MSX1, LRRC75A, PRNP, DIPK1B, CDCA4, KLHL35, KNTC1, SLC26A2, INPP1, CDC6, CREB5, MND1, RINL, SLC13A3, RPS6KL1, SPTSSB, TMEM40, TSPAN13, DNMT1, VEPH1, HCN4, ARHGEF26, CRYBB3, CTHRC1, ATAD5, ATP6V0E2, H2AX, LZTFL1, EBF2, TBX15, H4C12, SCN1B, RADX, ARL4C, TTLL11, TAS2R10, TICAM2, FHOD3, ASPNAT, SNAI1, PHLPP2, INPP5D, TRPV1, SCRN1, NTHL1, KHDRBS1, SOCS2, BTBD2, H2BC17, H2BC26, TNFSF4, GLB1L, CIRSR, TTLL6, XYLT1, HMCES, EBP, KNL1, RFC4, LARP4, AURKA, TRHDE, GCNA, LONRF2, OAS3, ADAM20, AFAP1L1, CCNB1, FIRRM, GRK6, NR1H3, SMIM13, ABITRAM, HECW1, CCNG2, BCL2L13, FGFR3, SAMD1, CENPK, KIAA0408, POGLUT1, ITPRIP, PRICKLE1, EME1, PRIM1, BCL2, SEMA3G, CENPE, SIRPA, ZSWIM3, RXRB, SVIP, OGG1, DNAH10, PRDM11, KLF3, CDKN2D, TMEM160, TMPRSS5, ZSCAN30, SVEP1, DAPK1, TP73, CDKN3, PRH1, RAET1L, GEN1, THSD1, PNRC1, DTL, ING4, SYNGR3, DEPTOR, PRDM1, GGT5, PIM1, POLQ, STRIP2, AURKB, HEG1, HAT1, CENPL, MMP24, PCYOX1, BLM, NUF2, SEMA6A, TRIM69, ETV4, METRN, ACER3, ALOX5, PNISR, GABRE, PHF19, BAMBI, DHFR, GTSE1, PTTG1, KLHL31, KLF11, LONRF3, GBX1, DOCK11, AP3S1, CORO1C, BZW1, PAPSS2, SORL1, PIERCE1, DOCK8, KRTAP3-1, TTF2, BTG2, ACRBP, WDHD1, AMDHD2, MYO18B, ELOVL3, HPSE, UGGT2, SAXO2, RBPMS2, ARSB, DSN1, C2orf72, SCARA3, APOLD1, COL17A1, TIMM10, PEDS1, DEGS1, TIGD7, TJP3, SLC6A20, TUBA1B, TIGD3, HSPA1B, GLDN, HIC1, R3HDM2, C1orf21, TPX2, SPTBN4, ASPM, CORO1A, PLD6, CAPS2, PASK, H2BC21, RIDA, FRMD8, SUV39H1, EPB41L1, CENPI, EGFL8, TCF7, SLC1A4, GNPTAB, NCAPD2, REEP1, SIX1, KCTD15, HR, CHPF, ZNF608, USP46, KDM6A, DTYMK, ANKRA2, SPACA9, HSPB8, CIT, DGKA, RSPH1, OSCP1, LRR1, HSPA8, LRRC37A3, FAS, IL16, ELFN2, ANTXR1, C12orf75, SORT1, SPC24, CIB2, SYNE2, TUBB4B, TMED5, SELPLG, MESP1, B3GALT5, TRIM62, SYTL1, FAM171B, NR1H2, ADAM11, H2AC25, EBF4, GDF15, TMEM201, ADORA1, KIF20A, PPP4R4, KIAA1549L, KIF22, GABARAPL1, GRHL3, ICMT, H3C2, FANCG, ELF3, FAM20C, CETN2, TSPAN12, CDK1, SKA3, ASF1B, MBTPS2, CYB561A3, DHCR24, SLC38A3, CLSPN, RAD54B, ATG9B, PKMYT1, MTHFSD, GDF11, MTBP, ENPEP, ADAT1, NDC1, H2BC14, DARS2, SLC30A3, DUSP8, PRR5L, FANK1, SLC22A14, C5orf34, NTN1, RMI1, DCLRE1B, GCNT3, KHK, IQUB, SUSD2, TRAFD1, ADGRV1, OLFM2, MAPDA, NDC80, NEK5, MAGT1, VWA5B2, MBOAT1, TNS4, APOBEC3B, NGFR, PGP, RADIL, SDF2L1, TLCD4, KIF9, CTNNB1, UBE2S, SPDYA, FLVCR2, RAPH1, VSNL1, CEMP1, H2BC13, TPH1, CDH24, CTSV, TPM4, MMGT1, BUB1, CALCOCO1, FAM13C, UBE2C, HAUS6, LAMP2, SLC6A12, SLCO4C1, PRRG2, CD83, C2CD4C, ELAPOR2, LRRC45, IARS2, FAT1, SPRY4, NIPAL3, FOXM1, WSB1, RUNX1, CNTNAP1, GINS4, CAMK4, LIMS1, RHNO1, DTX3L, RTN4R, ABHD2, H2AC11, CYP3A5, SLC2A13, IGFLR1, NEIL3, RALGPS1, INTS3, AMOT, EXOSC6, PBX3, FAM219A, FANCB, SCD, CDC20, DCP1B, BTBD19, C12orf57, ACACB, PHTF2, CHIC2, C1S, STIM2, H4C14, FGF9, MCM4, COL20A1, TSPAN1, ASB8, N4BP2L1, CEACAM1, CKAP2, JUND, NOD2, HAP1, MZT1, DNAI3, ZSCAN31, TREX1, GPM6A, COLQ, PLOD2, RBM48, NUSAP1, PDGFB, CNN2, PLCG1, BIK, KLHL30, GMNN, SMAD7, MAP7D2, MAT2B, PDK4, GAB2, ARL6IP6, SLC7A2, KLF8, ALDOC, MCM3, ZNF438, RECQL, TMCC2, INTU, NTN4, RHOD, TMSB15B, RAD54L, H4C3, MED12L, OIP5, VAMP5, NOTUM, SPOCD1, DPCD, GNB3, IL18, SGO2, MCM10, PABIR2, UBE2T, CDCA8, RMI2, ALS2CL, FAM229A, RNF133, ARHGAP11B, RBL1, ITPKC, TEX30, SH3BGRL2, ADAM19, OAS2, C1QTNF6, APOBEC3H, HELLS, AKR1B10, C1QTNF1, NAB2, NPR3, ZBED2, ABCA1, FLNA, H2AC13, DEPDC1B, MCM7, DOK3, GLO1, MMD, TMEM237, ENKUR, JPH1, PSRC1, CBLB, H3C1, COQ4, TICRR, MAN1C1, LSM11, HS6ST2, HES4, S1PR5, RECQL4, LYPD6B, PLAGL1, TMPO, GPX8, SLC6A13, H1-4, ZC3H12D, CHAF1A, RFX3, OPLAH, NLRP1, MCM6, AADAC, KIAA0040, ARHGAP11A, ALMS1, CDC7, CHAF1B, SATB1, NCOA3, SLC7A1, MNX1, LPGAT1, TK1, PRADC1, MAP3K13, SDSL, MALT1, PRC1, KCNQ2, MGLL, ABHD14A-ACY1, ARRDC4, SEC14L5, TAP2, FH, ANKRD24, HES1, MORC4, ITGA7, NPTXR, IQCN, VWA7, RAD51AP1, PLA2G4D, MSH2, ESCO2, SKIDA1, LMNB1, EML6, KLF2, MTSS1, STIL, CPO, MKI67, FBXL2, CCN2, ATOSB, H4C8, ZNF367, FHL3, CCNDBP1, RAB27A, ZCCHC12, ATP2A3, NEIL1, TBCD, ZBTB7A, MMACHC, BPNT2, SCUBE2, H2BC18, DDIAS, CCDC17, GASK1A, H2AC14, ST8SIA6, RPGR, NCAPH2, DRP2, FIBCD1, LTBP1, DSCC1, SEPHS2, ITGB5, DCLK2, GGH, CLN6, CDKN1A, PXMP4, RBM15, GPC4, MPP1, RMND5A, CCDC92, SSC5D, AURKC, LRSAM1, SLC6A17, MOCOS, KLF7, BRD10, DLX1, KPNA7, F3, PLEKHD1, OLFML2A, LIPH, HCCS, NEURL1B, DDT, NRM, CLEC18B, CEP72, CLEC2B, SORCS2, PRF1, DHRS13, HMGB2, DPYSL2, PLA2G6, MT1X, SLC39A6, TET2, EIF5A2, SLC9A6, UHMK1, MOSPD1, KRT81, RUMY2, RHOB, FAIM, CHTF18, CDS1, DNAJC18, IFT88, FUT1, B3GAT3, CMPK2, PRKG2, CKAP2L, KCNG3, PDE12, SLC46A3, LRRIQ1, ATRIP, H1-2, TRPV2, RHEBL1, LRRC8C, ARF5, PFKFB2, CD226, CD22, ICOSLG, GAS1, SEC14L2, MIMS2, APOBEC3D, FANCA, KIF4A, SPDL1, TMED10, EFR3B, RUNDC3A, LIPE, NXPH4, ZNF620, ZNF266, S100A14, ADAMTS2, KLF12, MAST4, UCP2, MGME1, BRI3BP, H2AZ2, CTSC, TXNDC16, PLK4, CDKN2B, CACNA1A, WNK2, PTPRH, FXYD6, ASTN2, EAPP, KDM5B, STARD9, PADI3, TROAP, STARD8, LRP4, TUFT1, ENTREP1, MYPN, LIAT1, PELI3, GNAZ, NOXO1, TMED7-TICAM2, DHRS7B, HPF1, FLACC1, IPCEF1, TMSB15A, LRRC26, CENPN, JUN, CCNE2, LYPD5, NRGN, KIFC1, NTPCR, LHX6, ACD, RBM5, CFAP69, IL6R, LRRCC1, SIGMAR1, SPC25, HS3ST3B1, STARD7, HMOX1, NCAPG2, MYH15, SRR, XRCC2, RAB5C, LOXL2, NRTN, ESRRB, MDM2, FAM120C, TOM1L2, PPIP5K2, MYB, ATP2C2, EPHB6, TFPI, RPP25, FAM3A, BAX, PTAFR, LGI3, VDAC1, C1orf116, CCND3, B3GAT2, CACNA1D, GADD45B, CNN3, POFUT4, SKA1, NCAPG, SLAMF7, RNASE1, HOXC13, ZNF711, H2BC15, PSORS1C1, RTKN2, CENPP, PPFIA4, LINGO1, PDE4C, DMRTA1, GRIN2D, TAF7L, KRT8, CFAP161, TNFSF18, SESTD1, RIOK3, GNPNAT1, E2F7, CENPU, WDR45, H3C12, PRRT4, FOXC1, GALNT10, TCP1, MRPL35, E2F8, GDA, KDM1B, H2AZ1, RAD18, RUMY4, CYP4F22, KCNQ1, SCUBE1, CCDC157, KIF18B, GAREM2, IGDCC3, BMP6, NPC2, LNX1, ARL6IP1, DGKE, RELL1, TRPV6, KCNK5, ZNF76, OSBPL9, CAB39L, FBN3, CCDC18, MYORG, KIAA0825, SEMA3D, PTCHD4, SIX4, CDK11A, KIF11, RAB27B, PPP1R3B, MSRB2, RHBDL3, HSPG2, LDHD, ZNF823, ADISSP, PDZD7, ABHD4, ZNF227, MFAP3L, DNAI4, ZNF624, PLCD3, ATP1B3, SIRT6, ATP1A3, H2BC11, ANP32E, RGS3, ADAM21, LSM3, PLEKHG2, PROM2, ODF2L, CALB2, CEP126, DCLRE1A, RRM1, PRIMA1, PRRT2, TLNRD1, NTSR1, GPNMB, KIF23, MGST1, SGCB, PPIL6, ABCA3, CDH15, DNAJC5G, ARHGAP33, SGPL1, PTGES, CATIP, CNPY3, AGPAT4, CCDC3, CPNE1, ALPK3, SPP1, ZNF133, VCL, PI15, CACNA2D2, ABCB10, PHKB, CDNF, STAT6, LPCAT2, TRIM9, H2AC18, POC1A, DPH1, TIPE1, UBA7, SAT1, PAX6, SLC16A12, KIAA1671, ZFP36L2, ZNF724, PAXX, TTLL13, PTPRN2, MSRB1, RBM44, TRAIP, PHOSPHO1, LAMP3, RPL19, FBXO5, RRAS, ZNF703, PRKCQ, ID2, ZC3H6, KCTD12, RAB26, SCART1, GRPEL1, BRICD5, HAUS1, POPDC1, H4C4, BAZ2B, POLD4, ARL4A, HSD11B2, MXD3, TLR10, CYB5R2, ASRGL1, ARPC5L, LRRC42, ACP7, CCNA2, GPR157, ATG2B, TNFSF9, GCH1, FOXRED2, TLCD3A, FAM43A, BAG4, ALG10B, TNFAIP3, ZNF503, DHRS2, XPC, PAQR8, ACLY, C19orf33, SH3PXD2B, HYAL3, RIMS2, LRRC3, TMEM18, ARL14, NLRP4, EXO1, FANCD2, EFNB2, TBX1, GPR55, UNK, ZSWIM6, SPAG5, GPR3, IQGAP2, BSDC1, NUBP1, KDM4B, ANKRD42, PYM1, AXIN2, NRG4, TMEM203, CDKN2C, SGO1, MAPK10, TTPA, SCN5A, TACC1, MXD4, TRPC1, SELENOP, PAQR4, IRS1, SULF2, POLA1, PTGER4, ZFP90, RBP1, MTFR2, RGS6, CHN2, TNFRSF10C, BCL2L12, PDLIM3, RNF182, C2orf66, SLC44A3, WDR72, MYOM3, CTSD, PDCL2, SNCG, ATF3, RACGAP1, CDC45, ZNF337, MYO1A, SLC4A4, TMEM97, SPHK1, NMU, TEX9, NECTIN4, LHX4, CDO1, GPAT3, COL16A1, F5, BFSP1, MAD2L2, TMEM37, CYB5B, HBP1, RBKS, CCDC30, MCAM, LAMA2, FRMD4A, SERPINB5, WDR13, CLBA1, TEDC2, TMEM147, BBC3, RGMA, LRRC27, NEMP1, VAT1, SERPINE2, FBXO32, H4C5, IL31RA, SHROOM1, WEE1, MCF2, DNAL4, CEMIP, H2AC20, CD274, NRP2, CCDC90B, PLGRKT, ERFE, STK40, RAD1, DYNC2LI1, LRP8, WARS1, MAP1A, PBK, TAS2R50, CDK6, CHST2, FANCI, GALNT13, IFIT2, FN1, RBMS3, CHRD, REEP6, NXPH1, PMP22, ACTA2, DNAAF9, EPHX1, DENND2B, JMY, F2RL1, SPATA6L, LIN7B, KPNA2, P3H3, STC2, FBXO36, H4C2, P2RX7, NUDT13, LIMCH1, CYCS, PDE10A, HES6, FBLN1, TLL1, MYBL2, PIGK, CREBRF, GGCT, TBC1D31, SCEL, TWF1, ENPP1, SLC5A3, RFWD3, DRC3, PIMREG, TRIML2, ZNF274, CABLES2, TMEM59L, CASP9, LRP12, JOSD2, ITGB1, GPR161, PCMTD1, IMPDH1, IFT27, NIPSNAP1, KISS1R, SMC2, SYT13, STOM
